Paper: PMC8421367 (part 2 of 3)
Gene lists read by software from the paper's tables and supplementary files (Rummagene). Names were converted to human gene symbols, whatever the organism studied; row order is not kept.

Column: 41421_2021_316_MOESM2_ESM.xlsx-Table_S1_5_Overlapped_d8_and_10-Unnamed_2
Caption: human blastocysts7. Comparisons of our results with data derived from E5–E7 blastocysts7 revealed 40, **1**  Supplementary Table S1
Genes (655): TIMM17B CSNK2A1 MIEN1 UBE2L6 MYEF2 MED4 RND2 PLEKHA5 RNASEH2A PRXL2A HNRNPH3 YEATS4 PLEKHA8 TRAPPC2L HNRNPC OARD1 NUDT1 CENPU CNDP2 SLC25A13 ZNF22 MAZ HMGA1 USP10 RPA3 UBE2E1 EIF3D HES4 PIN1 FUBP1 GSPT1 SSBP2 CTNNAL1 KARS1 PSMD7 TTYH1 PRKDC GLRX5 NUDT11 SNRPC PCBP2 SRPK1 COTL1 IMPDH2 RIDA CSNK1G2 RFC3 BARD1 KCNQ2 MKKS PAWR FUNDC2 SMARCE1 PRDX2 SAC3D1 PRDX1 TMSB15A MT-ATP6 ZNF280D RNPS1 SIAH1 BID SFRP2 PMVK LBR ECHS1 HMGN2 CDT1 TXNRD1 FBL HIP1 PARP1 LSM6 DYNLT2B THUMPD1 NUBP2 CKLF BCAT1 PRPF6 MAD2L2 WASL AGTRAP PMF1 RPL13 RUVBL1 TOP2A NUDT3 NT5DC2 CNBP ZDHHC4 ELOB CKB GATAD1 EIF3L AKAP9 ORC6 SAP30 CRABP2 ANAPC15 DTD1 TRAPPC6A NUTF2 RANBP1 SNRPA KRAS TCF3 H1-3 RPS2 TUFM TRA2A ZNHIT3 MXRA8 AIMP2 PLEKHO1 LSM4 RPL36A RHEB ERI3 MED28 MRPS9 VPS35 SLC25A1 POLD3 MTIF3 DYNC2I2 CUEDC2 CDH2 HNRNPD DYNC2I1 SMIM20 LUC7L2 CPSF6 PEPD SMARCD1 DPCD TUBA1B ANP32B LSM2 NMRAL1 PTMS FDPS EIF4EBP2 ALKBH2 POLR2F SNRNP25 PHF6 PABPC1 WSB1 CMTM3 PSMD4 PPID GDE1 ENSA ATIC TPI1 UQCRC1 CIAPIN1 AKR1A1 SPATS2 NONO PAIP2 DEK H3-3A MPLKIP DERA RP9 MACROH2A2 H2AZ1 IRX3 ATP5PB C1orf35 GLUD1 HNRNPA2B1 CKS1B CHD1 COMMD4 MCM3 CACYBP TUBB2B USP3 DCTPP1 PHF14 PLPPR3 STMP1 SF3A3 SNCA RTN3 ALDH7A1 NSMCE4A PHGDH PMPCB IER2 TLE4 STMN1 BUD31 CDKN1C UBTF PAPOLA ATP5MC2 CHMP2A IGFBP5 SUPT16H TIMCC CCNI MPHOSPH6 STUB1 NFYB GCSH ILF2 PAXX CCDC85B SMDT1 RNF130 HES6 POLR2J YWHAE PPIG REPIN1 PPM1G RSL1D1 NIPSNAP2 EXOSC6 RSF1 TSR3 LDHB SRRM2 ARL2 BSG HELLS EIF2AK1 DDAH2 DLGAP5 LCMT1 MRPS6 HMGB2 NT5C3A CPVL ZIC2 RPL23 HNRNPF AKR1B1 HPF1 NDUFAF8 TRIR SLC38A1 TADA3 RPS11 GSTP1 COX4I1 CCDC34 TMEM123 PDAP1 RPA2 LTA4H POLR1F CCT6A H2AZ2 ZNF428 ANAPC5 CNTNAP2 IFT22 TMEM106C H1-1 SMARCA4 SOX2 IGF2BP3 NNAT GMNN PPA1 HSBP1 LAMTOR4 COA1 IGFBP2 CBY1 HNRNPA1 PFDN4 UNG PPP4C CHD7 CBX5 CKAP2 KLHDC8B CDCA7L PSMG4 FST MCM7 ATP5MF ID4 DTYMK HSP90AA1 EIF4B CCDC25 SOX4 PSME3IP1 TYMS KMT2E PBX1 RAN RBMX RNF5 SMARCC1 UPF3B ASRGL1 PIERCE1 AP1S1 DNPH1 GYPC ZFP36L1 NSD2 CENPN NUSAP1 NHP2 NFE2L3 CFDP1 OLA1 RFC4 GRHPR HMGCS1 APCDD1 PNISR CFAP68 CSDE1 SPA17 CCT3 ADSL LUC7L3 WASF1 AKR7A2 RHOB KNOP1 ABRACL NR2F1 LARP7 RFC1 YWHAQ ENO3 EVL PCLAF PKM ZFHX3 FGFBP3 HMGN5 STRBP ARL4A TET1 IER5L SS18L2 PRTG CPE XRCC5 HMMR MYBL2 PTGES3 SRRM1 SSBP4 RPL6 ZMYM4 STIP1 NAT14 PFN2 SMIM19 CADM1 ATP6V0E2 LYRM4 MIMS2 GNAI2 SDHAF3 SOX11 MFAP2 WDR54 CTCF SMC3 HMGB1 SLC39A10 TTF1 MIS18BP1 PAFAH1B3 KDM1A ILF3 SINHCAF IFRD1 PAICS PIH1D1 PSMG3 ID1 MARCKSL1 CHCHD3 PSMA4 WNT4 RSBN1L MYL6B MEX3A SYNE2 VDAC3 UBE2I GTF2I PPIA BTG1 S100A13 PCNA SRPK2 SNW1 IFT81 CXXC5 TMEM258 ANKRD11 SNRNP70 CDV3 NUP42 HADH BANF1 IGDCC3 ARPP19 DNMT1 MND1 IFI16 SECISBP2 THYN1 XRN2 ATP6V0D1 ARL4C BUB3 CENPM PGLS WIPI2 HDHD5 BTF3L4 CHD4 FZD3 CUL1 NR2F2 SET CENPA ZC3H13 PRMT1 SVBP CNIH2 FNBP1L EZH2 PTOV1 CRABP1 ZNRF1 CZIB PPAT CLNS1A PIMREG CARHSP1 MAP1B GLYR1 PTBP2 ANAPC7 FKBP3 BCL7A METTL26 SSBP1 CCNB2 MRPS34 RPS15A NUB1 DPYSL5 MCRIP1 TRIM24 DNAJA1 KIF22 PGP CITED4 HNRNPR PGRMC1 POP7 DPYSL2 FAM133B EXOC5 HNRNPA0 CIRBP GINS2 UROS ITGB3BP GLOD4 DHFR RPS25 SVIP TSEN34 PSIP1 PTPRZ1 CGA MEIS2 KLHL23 NREP SRSF6 ID3 UBA2 BZW2 IRX2 RFC2 TFDP2 POLR2C MRPL11 IQGAP2 CKS2 CYRIB PPDPF EEF1E1 NME3 ANTKMT NOB1 BRD7 LUC7L UCHL1 GLUL PSMC2 PCM1 POLD2 NUDCD2 PUS7 CCDC160 ISYNA1 FASTKD4 ARMC10 WFIKKN1 CUTA SNX2 COL2A1 KIAA1586 NAP1L1 ARL6IP1 PSAT1 LGI1 IMMP1L CRIP1 SMARCB1 KLF3 YBX1 PPA2 ECI1 IMPA2 KLHDC3 LSM5 PPP1CC PEBP1 MYO10 HDGF RPL13A RBPJ ID2 E2F5 MDH2 CENPF TRAP1 APRT H1-10 BPTF EHMT2 MFAP1 NES SSRP1 HILPDA ARL16 AIF1L METRN RPS20 LYRM1 SRP9 SNRPE NIPSNAP1 TCF12 POLR3K DYNLL2 NAE1 PGD POLR2G UQCRC2 CTXN1 FAM229B NAMPT HDIP1 MAGEF1 NME1 TPGS2 PNRC2 ADNP HP1BP3 MAF1 CDK4 CHLSN LARS1 RAD51C ANP32E HOMER3 GGCT TMEM97 SLC25A33 SLC39A4 DNAAF2 APEX1 ANP32A DST DBF4 BOD1 PSPH ADISSP NRIP1 HAUS1 TAF15 TMED4 NUCKS1 FUS PEG10 PPIL1 ABI2 MGST1 CBX1 PRIM1 NCBP2AS2 TATDN1 BNIP3L CAMTA1 BBLN TKT CPSF4 LIMD2 USP1 ACTL6A ZNF580 TCF25 ODC1 HINT2 SRSF5 NTHL1 IDH1 TM7SF2 UQCC2 SRI MSX2 MRM2 CENPV SAE1 HMGB3 NASP EPRS1 YDJC CENPH EIF3B NUDT21 BEX2 PKIB NSMCE1 POLR2I H2AX TUBA1A ZMAT2 NDUFA3 FTH1 MIF EPB41 GLI3

Column: 41421_2021_316_MOESM2_ESM.xlsx-Table_S1_5_Overlapped_d8_and_10-Unnamed_3
Caption: human blastocysts7. Comparisons of our results with data derived from E5–E7 blastocysts7 revealed 40, **1**  Supplementary Table S1
Genes (602): CTBP2 PODXL MT1E DCPH1 NPM3 SPIB C6orf132 RAB13 TARS1 PACSIN3 BAMBI HSD17B4 ZSCAN2 PRR13 FBXO2 FGFR1 CLDN6 DNASE2 PLPP1 DDX39A IDH3A PSMA5 YWHAB CHAC1 KRT8 PSAT1 UPP1 ARL4D WNT5B LMNA RNF167 GRSF1 CCPG1 SLC29A1 ASH2L NEFH SLIRP PDLIM1 NUDC CALM1 SPINK2 PTMA IGSF8 PRDX1 PAICS MCL1 CHST9 LYAR PNP PLEKHB2 RPSA SLC7A3 UGP2 SPTBN1 MYO1E PARP1 TCL1B TUBB2A MT1H YBX3 MYC FGFR4 MATK CGNL1 VAMP8 DCAF4 G3BP1 RPS18 PRDX4 CECR2 ZNF770 SYT1 SURF6 PMEPA1 SLC16A1 CRLF1 LITAF WFDC2 RBM47 PDHB FGF2 VSIG10 WASHC4 PPIC FABP5 NSG1 CORO2A PSMB2 SLC7A8 CRIPTO IER3 GID8 GAL CR1L CCDC169 SERPINE2 SUCLA2 SAT2 WDR74 SLC6A6 ITM2A ETV4 ZFP42 PSMD11 HORMAD1 MT-ND3 MT1M CEBPZ NKX1-2 HK1 SDF2L1 PIM1 UTF1 SSB MRPS12 ENO1 DSEL POU5F1 SOX15 CTSC NMRK2 OLFML3 GABRB3 RAC3 HMGA1 RNF114 MRPL16 SLC25A5 VSNL1 TIMP4 HAND1 PWP1 CAPN1 MRPL18 CCNC APOE RNF125 ATP6V1G1 THY1 SERINC3 GFUS TMEM165 DPF1 TOMM40 CYCS SPRY2 MAD2L2 RNASET2 OAT SCGB3A2 CMTM6 YARS1 KRT18 ATP6V1E1 EIF6 MT-ND2 BAX RPL11 ZYX GPC4 OLFM2 HTATIP2 HLA-C ARPC5L USO1 FGF17 BUD23 PROCR TUBB4A MIXL1 TCOF1 TBXT ARPC1B HERC5 TBC1D23 ZNF90 TRNP1 LIN28A PINX1 DAZAP1 AMD1 MRPL4 BMP4 TRIP10 ARSL NODAL WDR43 ESRP1 PYCARD NUCLEOLIN PLAAT3 DSG2 ZNF281 SMS RMND5B SALL4 RBPJ CSTB OAZ1 PFN1 KAT7 ATP6V0E1 PHB1 DDT RIF1 IFITM3 GPM6B ADRM1 PSMA2 VASH2 PIM2 DNAJC2 RESF1 DNAJB6 IQGAP1 PAK1IP1 PPP1R14B CHST2 HMGB3 TCEA1 HSPA9 ATP5MC3 STC2 HHLA1 STAT3 MMADHC RRAS2 USP28 DUSP5 CD81 MRPL15 ACTC1 LDB2 CTTN CAPG HAS2 CCNE1 SKA3 CHORDC1 LMNB1 PELP1 SEMA6A HDAC1 KCMF1 DTWD2 POLR1G DHCR24 TXN PTPRN SERBP1 KRTCAP3 RPL39L RPL8 SKIL POLR2H AEN WARS1 SKAP2 HSPA4 DSP VAT1 RPS10 MT1G KCNK12 UQCRH ZNF600 FXYD5 ALDOA UBE2G1 ATG3 LAPTM4A SEPHS1 ITM2B CNMD PIF1 MYBL2 SC5D RPL28 DNAJB11 EPHA1 PGAM1 CA2 TRIML2 HSPA5 TOMM20 PGK1 TES SERPINB9 SERPINH1 SP5 TPST2 IAH1 PLP1 RSL24D1 TAGLN2 ARFGEF1 FRAT2 L1TD1 F3 PCMT1 NOP16 FERMT1 CAV1 ZNF677 SLC7A5 PHC1 TNNT1 RBPMS PLPP2 PRPS1 RNF187 MID1IP1 NDUFS5 IFITM1 CFAP95 PHLDA1 TRIM28 PGM1 CAVIN1 SNRPN DDX43 TBCA SDHD CLDN7 JARID2 TALDO1 AASS MT-ND1 TIMM50 UBE2S TEAD4 FGF4 CYP2S1 PALM3 MAL2 ABHD12B VASP MDN1 NIPA2 F11R DDX21 USP44 SNRPB TIMM44 NOLC1 RPL36AL MTA3 NPW AK4 SLC44A1 DIAPH2 DPPA4 TGIF1 LSR ACTA1 UNC5B STXBP2 LMO4 ACHE CDA MRPL11 GRPEL1 EIF1AX LAPTM4B POLR1D NTS LAGE3 RPS27L ETV5 FKBP4 RRP9 GSTT2B MT-CO2 S100A10 YWHAH GRAMD1A ARRB1 SDC4 HELLS CYB5A N4BP3 NPM1 SPINT2 DPPA2 NUDT4 SLC3A2 MTHFD2 CALR TERF1 GNPNAT1 TRIP6 EIF2S2 CRTAP AGPAT2 EZR FAM174C MLEC FGF19 ERP29 TPD52 EIF3K RPS27A MIDN NFKBIB TIMM10 AGFG1 LSM12 CAP1 AKIRIN1 NUDT15 BTF3 CTSV SELENOW SET RYBP RPL22L1 DENR SIGIRR SPINT1 PRELID1 ACTG1 PDPN B3GNT7 COX5A DPYSL3 MRPL34 LCK EIF2S3 GJA1 IMP4 RBPMS2 LEFTY1 NLRP2 SCG3 PDXK EPHX1 LYPLA1 HSP90B1 TM2D2 GDF3 BOLA3 NOL7 XBP1 NDUFV2 TRIM71 EVX1 SLC2A1 PSMC4 DDIT4 POP7 HSPA8 SFT2D1 HEY2 NANOG CDX2 KRT19 TLE5 PPP1R14A EMG1 MKRN1 MRS2 COL9A3 PLSCR1 PSMB6 PERP GRB2 TUBA1C TSLIG1 PEBP1 NIT2 HSPD1 PHB2 RPS3 AFG3L2 DIAPH1 BST2 CLDN10 PCSK9 FOXA3 NANS STOM CNIH4 RRP1B AURKAIP1 ATP5F1D SNX3 PHAX JADE1 ASS1 B4GALT4 DMKN ARHGEF35 TNFRSF12A GPI COX5B REST SPRY4 EPCAM FBLIM1 NLRP7 CLINT1 CCND1 TKT MGST1 FOXN3 SOX4 PRSS8 PDGFA CXCL12 PMAIP1 GSTO1 ZNF649 NDUFB9 MYCT1 SLC25A39 PAK1 PHLDA2 TPI1 GPX1 ZNF296 DCLK1 ATAD3B SYPL1 CDH1 MT-ND4 HNRNPAB RASGRP2 GSTP1 GPX4 ZNF121 DCUN1D5 PTPN12 SLC1A5 TENT5B C1QBP TET1 RPS17 CD9 SRM GPR160 DCXR PLIN2 POLR3G RAB34 FOXH1 SERINC5 VENTX KDM5B ZSCAN10 POU5F1B TOMM7 IRF2BPL SOCS1 SUMO1 VDAC2 PLS3 CD24 AP1M2 ATP6V0B CCL26 CDH3 SMIM3 MT1F FAM222B BNIP3 GABARAPL1 EGFL7 RCC2 PDCD2L FLVCR1 ALPL SLC39A1 LRRFIP1 STX3 SLC25A4 C1GALT1 PHLDA3 DPPA3 ABRACL MANF MT1X RPS12 CERS4 NFE2L3 CMTM8 TMEM64 SLC2A3 DESI2 APOC1 CD2AP MARVELD3 VRTN DPPA5 GCNT2 ORAI1 SPTLC2 REXO2 EIF5A NIFK WDR12 TOMM22 DNMT3B

Column: 41421_2021_316_MOESM2_ESM.xlsx-Table_S1_5_Overlapped_d8_and_10-Unnamed_4
Caption: human blastocysts7. Comparisons of our results with data derived from E5–E7 blastocysts7 revealed 40, **1**  Supplementary Table S1
Genes (645): TRPV2 FKBP14 JAK1 PRDX4 SNX3 GPX4 CTSL CHSY1 ANXA3 GPR180 ANGPTL4 MYLIP TGFBR3 COPA ANXA1 TUBB6 ADAM10 CDC42EP3 AEBP1 PDLIM1 KCTD12 SLC25A6 SRPX RRBP1 SERPINH1 CYB5R3 HDLBP MORF4L2 N4BP2 GFPT2 MTDH IGFBP3 GPC3 TMEM88 DYNLT3 FSTL3 GATA4 SPARC CEBPD PITX2 CRB2 DNAJC15 SCYL1 ETFB PELO ARL2BP CRELD2 COL1A1 PKP2 THOC2 ADAMTS9 ERVH48-1 COL27A1 RUNX1T1 ACADVL RHOBTB3 CTSB MYRF CRHBP COL15A1 APLP2 TPM4 SEC31A SNAI2 PGM1 CKAP4 CNPY2 COPB2 EZR RRAS FURIN OST4 DOK4 SH3GLB1 CCDC80 PLIN3 HSP90B1 AHNAK RPS6KA3 DIO3 NRP1 PDIA6 ADAMTS1 OPTN PLS3 TSPAN5 CLEC1B KLF6 SPTAN1 SVIL PCDH10 GATA6 ANXA11 PAPPA DPYSL3 WNT2 GNG11 TLN2 PAPSS1 FLRT2 CTSZ COPG1 SYNGR1 PDPN BPNT2 PFKP COL4A1 MYOF HGF KRT18 LPP PFN1 CRTAP BTG3 GGNBP2 TBCA DSG2 MGST3 PLAT RSPRY1 ARHGDIB RAB34 LAMB1 PON2 COL6A3 COMT CREB3L1 ALDH2 ANXA2 LNPEP ARHGAP29 CST3 CIB1 FAM114A1 MYO1C C1orf122 LRP1 MYL7 HUNK ZFP36L2 RPS27L GABARAPL1 DNAJB14 SELENOP RGS4 PHGDH KDELR3 GUCY1A1 BAMBI FAM177A1 TAGLN FEZ1 SEC61B GALNT10 RER1 CMTM6 REXO2 TLE5 ALCAM SNX17 SPATS2L ACKR3 VEGFA B4GALT4 TSPO EIF4EBP1 CDK6 AP1S2 GALE SDC4 S100A16 SLC16A3 TMEM98 BNC2 DDR2 SURF4 MMP2 MICOS13 AQP1 PDLIM2 LARP6 PHLDA3 ATP1A1 PPIB TAX1BP1 HOXC8 SST TNFRSF1A PITX1 PDIA3 CDC50A AFAP1L2 NEU1 EFNB2 SERPINF1 BMP1 DSP TRAM1 BAX CYB5A HAND1 CTSA FERMT2 CHPF RAB1A COL4A5 SORBS3 P3H1 SBSPON TIMP1 TMEM141 TMED2 NUDT4 CAST FAM107B APOA1 ARHGAP5 HSPB1 PURA CYBA CHD3 COLGALT1 PPIC ACTC1 SLC39A2 COL4A2 THY1 PDGFRA COL6A1 GOLGB1 NAALAD2 TNNT2 AP2M1 ECE1 CSRP1 GAMT SEC61G H2AJ SLN FLNB PHLDA1 GNAS CTSV SMARCA1 COL5A2 TYMP EPAS1 LMF2 IFITM3 DLG1 PDZRN3 SELENOS TP53I3 FCGRT LLGL2 CCDC184 ATP2B1 TNFRSF12A MYADM IQGAP1 MRPL17 LOXL1 HSPA5 EBPL SSR2 RBMS3 LEPROT NRBP1 ATP1B1 FN1 CD248 SUCLG1 BMP4 ACBD3 RND3 ITM2C COL3A1 ACTA2 RYK NID2 CALU TPM2 DYNLT1 CAPG EMC7 RAP1B S100A10 PRR5 CTHRC1 CALM1 XBP1 HAND2 EMILIN1 HOXB7 FLNC MORC4 KDR SSR3 OSTF1 ARCN1 XRCC4 FLT1 COBLL1 RTN4 CXCL14 SEC24D SERPINB1 PLOD1 IGF2 KRT8 JUND APOC1 NQO1 AFDN CD164 MDM2 MGP MACROH2A1 LDOC1 PRDX5 TMED10 HCFC1R1 ZEB2 COPZ2 DAD1 FKBP10 NUCB2 ASPH SPTBN1 PARVA OAT HAPLN1 LAMC1 SELENOM CCN1 SOX6 AXL DSE GALNT2 FKBP11 SDF4 IKBIP C12orf75 KRT19 PDGFRB IGFBP7 MPC2 TGFB1I1 PODXL CHD9 AOPEP CLTB B2M PLA2G12A SEMA5A SERPINB6 LIX1 IFITM2 PIGH ME1 ARL4D CALD1 TSPAN9 FSTL1 MYL9 MAGED2 JDP2 TCEAL8 TCEAL9 LAMP2 CTSD IL6ST RAP1A ITM2B TRIOBP MME TGFB1 PRICKLE1 RABAC1 PCOLCE PDLIM3 MFGE8 PHACTR2 TMED3 SERF2 DEGS1 MYL12A RCN3 ARID5B MYL12B COL18A1 TENT5A ATF3 GAS7 TMEM59 SLC2A4RG PRSS23 FNDC3B CD63 SPINT2 MATN2 TPM1 PHTF2 RBMS1 FRZB PLOD2 COL4A6 SSR1 RAMP1 EVA1B LMNA DLC1 MSMO1 MT2A TMEM214 CAVIN1 RAB32 CITED2 ANGPTL2 PRRC2C MT1E PRSS35 TMBIM6 VIM CNN1 CAPN2 PMP22 NENF LRP10 HAS2 LRRC32 NHERF1 CAMK2D VMP1 COL1A2 CLU KDELR2 FLNA FBLN1 BEX3 TPST1 SYAP1 PLXNA2 DAP UACA NUCB1 NDRG2 COLEC12 REEP5 DMKN BIN1 SERPINE2 BST2 SSR4 ANXA6 IGFBP6 PDLIM5 KCNMA1 TIPRL DKK1 LMAN1 LOX RPP25 P4HB ARF4 LRRN4 PALLD MINDY2 PGM3 SEZ6L2 P3H4 ISG15 CHN1 EVI5 OSTC EPCAM PHF19 CD99 TAGLN2 FBLN2 LGALS1 ADD3 CCND2 FHL3 TMEM165 OLFML3 ST6GALNAC3 TNNT1 HSPG2 NECTIN2 MRC2 MPZL1 SERPINB9 SEC13 TMSB10 PKN2 P4HA1 COPB1 HTRA1 JUN FOSL2 RSPO2 VCAN PLD3 TSPAN4 PPP1R14A RGS5 FBXO2 ERLEC1 SLIT2 UGP2 LIMS1 EFEMP2 RSRP1 GOLGA3 SGCB RTL8C VTN SIL1 RNH1 SLC40A1 RAB2A EXT1 YIF1A EGFL6 MAP4 PPP1R15A FKBP7 PLPP3 ARPC2 CHI3L1 APOE ARG2 RAD23A FAH SARAF DSC3 VCL ACTN1 SAT1 FLRT3 ADGRA2 MAGED1 CSRP2 FTL ATP7B TSPAN15 MED13L GPAA1 TLN1 TMED9 ITGA6 PXDN TFPI FXYD5 SH3BP5 MGST2 SEC23A SPON2 PARD6B CDC42EP5 CAVIN3 TP53I13 ADAM9 S100A11 ZNF641 GSTO1 ERRFI1 CD151 ASCC3 TIMP3 RHOC NNMT SIPA1L1 ARSI ELOVL1 ATP6AP1 GLRX TNNI1 POSTN TNNC1 EHD2 CALR P4HA2 COL5A1 LY6E F3 RCN1 SERINC3 TMEM45A COL6A2 GPRC5C LUM PNRC1 LGALS3 PPFIBP1 MYDGF DESI1 MEST CASP6 GSN CDH11 CLDND1 S1PR3 OGFRL1 ARMCX3 GLS PCBD1 TMEM263 LBH TEAD1 RAB31 ITGAV EMP3 LIFR STXBP6 PLTP YIPF5 MYL4 RSPO3 DCN LMCD1 YIPF2 GPX8 MMP23B AMIGO2 ADAM12 LEPROTL1 MSRB3 ITGB1 EGFLAM CMBL NDFIP1 GSTM3 LOXL2 SLC2A1 FGFR2 HEXB DLK1 ITGA1 SIPA1L2 LIMA1 TCF21 MAN1A1 KDELR1

Column: 41421_2021_316_MOESM2_ESM.xlsx-Table_S1_5_Overlapped_d8_and_10-Unnamed_5
Caption: human blastocysts7. Comparisons of our results with data derived from E5–E7 blastocysts7 revealed 40, **1**  Supplementary Table S1
Genes (368): H3-3A NONO ARL2 PCNA PBX3 DYNLL2 UHRF1 CCNI KLHDC8B PTMS GCSH ENO3 H1-10 SRGAP3 PNMA1 LFNG NEFL SPHK1 NIPSNAP1 ZKSCAN1 TOX3 SYNE2 YWHAQ FAM161A PLEKHO1 PAX3 DPYSL5 NAP1L1 RFX4 KLHL23 STMP1 TCF12 SUPT16H ID1 S100A6 CNTNAP2 NMRAL1 DHFR NRIP1 SNX2 TLE4 H2AX HES6 CPE DERA METRN NAE1 ZNF521 HP1BP3 GTF2I COTL1 HNRNPA2B1 IRX3 OARD1 TMSB15A CDH6 BRD7 SFRP1 APCDD1 RPS15A CEP290 IER2 PCLAF YBX1 S100A4 SDK2 ARL4A MSI1 MT-ATP6 CLGN DST MAP7D1 PRXL2A DNALI1 PRDX2 MCRIP1 OPN3 OTX2 WNT4 UBE2I CMTM3 BBLN GREB1L MRPS6 PFN2 MAZ H2AZ2 ZIC1 CHD4 MAP2 ARL6IP1 CRIP1 IGFBP5 PLPPR3 KLF3 FYN DACH1 GINS2 WFIKKN1 CSTPP1 PRTG LGI1 MDFI GYPC SF1 BZW2 DRAXIN TCAF1 NES CIAPIN1 HDGF ID3 SMARCC1 TMEM106C CITED4 ZNF428 TPPP3 TAGLN3 PHF14 NEFM HILPDA TMED4 IGDCC3 EPB41 WDR54 NAT14 PGRMC1 MYEF2 ZNF503 DDAH2 KCNQ2 MXRA8 EGR1 PSMD7 TUBA1B IQCK TMEM123 CCDC160 ZFHX4 ZNF22 SSRP1 ISYNA1 WASF1 ARL4C RNPS1 TRIM2 DNAJA1 SNRPE FZD3 PCBP4 LYRM1 RNF130 BAZ1B MPLKIP TMEM97 PSMG3 TSR3 WLS CHMP2A MSX1 STMN1 TPGS2 FGFBP3 IGFBP2 BCL7A PTN H2AZ1 RBMX CRIP2 CDH2 MARCKS GLUL RPS20 PHF6 EZH2 EVL HOXB1 HNRNPA0 ZFHX3 CAPRIN1 ECI1 UBE2L6 KMT2E GNAI2 VPS35 RPA3 GPC2 SMDT1 DEK ZNF580 CBX5 TYMS SMARCB1 SVIP DLL3 BOC PRRT2 CRABP1 CAMTA1 RPS2 YWHAE CHD7 RPL13 ZNF608 FTH1 ZNF219 METTL9 SCD5 MFAP2 PCM1 CUEDC2 CADM1 PPP4C ID2 ORC6 LSM5 SFRP2 CDV3 AKR1B1 SOX2 SRSF5 ODC1 IFT57 CFDP1 ZIC2 USP3 NELFCD RPL6 PODXL2 MLLT11 RTN3 PMEL HSBP1 CCDC25 MACROH2A2 POLR2J CBX1 ANP32B KNOP1 MAP1B CTXN1 APLP1 HES4 ID4 SCCPDH GLI3 RANBP1 HINT2 SSBP4 NLRP1 TUFM BTG1 CENPV TRIM24 NR2F2 CENPF CCDC85B HMGN2 PPP1R1A LSM4 RND2 ANP32A MAGEB2 DNPH1 MARCKSL1 EPHA7 CKAP2 DCTN3 IGF2BP3 IMMP1L IRX2 NNAT NUCKS1 DYNC2I1 CKB UBE3D PDAP1 NASP IFI16 GGCT NR2F1 HIP1 CNBP E2F5 IER5L HMGB2 FAM89B DEAF1 TTYH1 COL2A1 TSHZ2 REPIN1 SNCA DPYSL2 DDX5 LIMD2 EPOP H4C3 HOMER3 MSX2 CUTA TPBG IFT22 SRP14 DCTPP1 PHC2 NSMCE1 RPS11 CNIH2 CDCA7L LARP7 MCM7 EHMT2 DYNC2I2 MEX3A HNRNPA1 NUDT11 TUBA1A HNRNPR UCHL1 ERI3 CARHSP1 TMEM132A CRABP2 ZFP36L1 BEX1 GOLM1 HNRNPH3 NSD2 BAZ2B ABI2 PKM PCDH8 RHOB APRT SEMA3A EFNB1 ZNF385A SBK1 ASRGL1 SRP9 TRIR FKBP3 SSBP2 ATP6V0E2 STMN2 KDM1A S100A13 APEX1 SOX11 ELOB VAMP5 ILF3 TFAP2A MEIS2 CIRBP SMARCE1 TUBB2B NKD1 CGA SPATA33 PPP1CC HSDL1 FAM229B RPL13A COX4I1 ATP5MC2 PAFAH1B3

Column: 41421_2021_316_MOESM2_ESM.xlsx-Table_S1_5_Overlapped_d8_and_10-Unnamed_6
Caption: human blastocysts7. Comparisons of our results with data derived from E5–E7 blastocysts7 revealed 40, **1**  Supplementary Table S1
Genes (522): WDHD1 SALL4 GAP43 DPPA3 DTD1 EEF1A1 STAT3 RNF125 VRTN HES6 RNASET2 POLR3K NANOGP8 REC8 FKBP4 TRIML2 PRDM14 FSCN1 PYM1 MIF TENT5B ZNF644 HPDL MCM7 DEPTOR MGME1 KHDC3L HBA1 C2CD5 UNG IFITM1 DPPA2 OXT PGD FBP1 HMGB3 ZNF727 BICD1 JPT1 MCL1 SLC66A3 AEN TERF1 DPPA5 CRMP1 TCOF1 KLRG2 DNMT3A LARP7 PGAM1 GPR19 STMN1 GCHFR SLC7A3 AKAP12 PRR13 RASGEF1A ATG3 RNASEH2A DPPA4 ZFP42 MKRN1 VCAN HUS1 MAP1B IMP3 DHCR24 CSRP2 FAHD2B MDK CENPA USP7 RMND1 ZC3HAV1 FUS GPM6B RHOXF2 COL1A2 BAK1 CCDC169 ZFP36L2 ENO2 CBR3 PODXL A4GALT ID1 PLEKHJ1 TUBB2B GLUD1 BRDT CEBPZ RPL24 RNF138 HERC5 ZNF296 RBPMS2 ASRGL1 ALDH3A2 PIM1 RPS3 MAF1 JARID2 MX1 DDX43 RRS1 NDUFV1 COMMD4 CMBL ASH2L SOCS1 SRRM2 STIL RPSA MND1 ZNF675 OAT FXYD5 CDCA4 GDF3 RTP3 STOM MAP4 CDKN3 TBCC PFAS LOC102724023 ZNF486 GFPT2 IVD PTMA PRMT1 PDHB TACC3 CHST2 GATD3 HMGA1 SRSF7 PYGB PEMT RPL10 SEMA3E H3Y1 B3GNT7 NTS SKA3 CLDN10 EPHX3 CALB1 SPP1 RFWD3 PACSIN3 POLD1 TGIF2 PDLIM1 G6PC3 RCBTB1 MSH2 RAMAC SERINC5 NEFL RAB13 SLC5A5 CHEK2 ECI2 CD9 ATP5MC2 NDUFA8 LRATD2 C8orf33 NDUFAB1 VSNL1 HMGN3 IGSF1 ACOXL BCAT1 ZNF90 APLNR KHSRP CAPG YIF1B RTKN SKIL DENR WARS1 HORMAD1 YBX3 PRPSAP1 DCTPP1 HS6ST1 GPX2 ACTC1 DBN1 BIK NTHL1 VCX CENPU RPS25 IL6R FOXN3 LIN28A PPP2R2B TPM2 LITAF SUMO2 PPIA PMAIP1 SUMO1 SET GAL DNMT3B ACOT7 CDH3 CRABP2 IFT22 RPL8 SUSD2 USP28 RPL22 RAD51 TCP1 CHCHD3 ALDH7A1 ZNF682 ARGFX RGCC RPS14 CTSF ZNF98 BCOR MSTO1 SLX1B AK4 ABHD12B TACO1 PPIC SERPINB5 NARF RPP25 RPL3 PCBP1 CD320 CD200 RBP1 ATP6V1G1 MTHFD1 PELI1 ACAA2 SLX9 AASS INPP5F TUBB2A MAD2L2 FXYD6 KDM4E CAPN5 IFITM3 DNMT3L RPS12 CKB CS APOE CIB1 MRS2 SSNA1 SFRP2 BIN1 QPCT NODAL PDPN UGCG MRPL2 GABRB3 SLX1A NOP53 FAM151A VIM RBBP4 PRDX3 CAVIN1 TAF7 IFT52 MYG1 C13orf42 GABARAPL1 CRIPTO3 GOLIM4 FOXH1 CENPM TXN ZSCAN4 PRDX1 SUCLA2 NASP REEP6 PCSK9 TRIM28 SHISA2 CBFA2T2 ST6GAL1 UGP2 IFITM2 KLF17 PIM2 GK ALPL PHLDA1 LDLRAP1 TNFRSF8 TRIM43B HHLA1 ZNF691 GSTO1 YEATS4 MUC3A VSIG10 IFI16 TUBB4A VENTX DLL3 AGL ZSCAN2 RPLP1 EGR1 GSTP1 BAX ZNF534 MRPL57 BCL11A ALPP AP1S2 ZYG11A CXCL12 SLC25A38 ARSL RGS2 TCEA1 PLEKHA5 EIF6 DNAJB6 NMU PLPP1 PDCL3 TBC1D23 DLGAP5 UACA LAPTM4B FGF4 HDHD5 TXNIP BRD3 MSH6 SRSF10 HMGB2 EID1 TNNT1 SENP2 ZIC3 GPRC5B AGPAT2 LIMD2 HAS2 ALDOC RPL12 GRAMD1A RHNO1 PI16 RPL29 OAZ2 VASH2 RHOT2 MARCKSL1 NAP1L1 RASD1 ALPG RPL26 UPP1 CLNS1A HELLS ISOC2 FDXR NREP FBXO36 SNRPA FRAT2 SOX15 FAM162B MAN1C1 AURKB CXADR RPL11 NOP56 COMTD1 RPL31 SLC6A6 XTBD1 PQBP1 RNF44 RPS27A MT1X TOMM40 SLC25A12 MRPL12 DPYSL2 SCGB3A2 BHMT NANOG PSRC1 NONO TUBA1C CDCA7L TRIM49C PARP1 ALKBH7 ZFR2 TUBA1A IDH1 PIMREG SLC39A10 PFN1 INPP5D F2RL1 ZNF649 THY1 DMKN NECTIN2 ERVH48-1 NDUFAF7 NCBP2AS2 PRPS1 PTTG1 CNMD CERS4 RRAS2 JMJD1C DDB2 RPS5 GPR160 PRODH ZNF875 NNAT RPS3A MCM5 LUC7L HMGB1 PIF1 SERPINH1 RPL35A PTPN2 NUDT15 RESF1 SLIRP ARL4D IL23A ZNF574 FUNDC1 RBMX HESX1 RPL7A RPL15 AP2B1 CHAC2 UCHL1 TET1 CRABP1 STRADB AKIRIN1 SNRPN APEX1 MTA3 L1TD1 TIMM50 UQCRH PLLP MRPS26 HAT1 FGF19 PSIP1 CR1L C19orf85 SNRPC CD24 NME4 KHDC1L FLYWCH2 CRIPTO RRAD CYP2S1 MYBL2 FOXR1 TMSB4X NSMAF CCNA1 SHPK HBA2 OLFML3 ADISSP UROD UBE2C PDE6G CCPG1 HLTF CENPH SAP18 UBTD1 MRPL18 ETV4 HOMER2 NEFH ZSCAN10 METTL26 SMARCAD1 BAMBI OCIAD2 MAP4K1 HAND1 SESN1 TEAD4 RPRM DND1 PRSS23 ATRX EGLN3

Column: 41421_2021_316_MOESM2_ESM.xlsx-Table_S1_5_Overlapped_d8_and_10-Unnamed_7
Caption: human blastocysts7. Comparisons of our results with data derived from E5–E7 blastocysts7 revealed 40, **1**  Supplementary Table S1
Genes (900): NDUFS7 ZNF564 SDC4 SLC39A5 TP53I13 GLIPR2 LAMB1 SLC35A2 AMDHD1 AHNAK MCU ARHGAP12 RAB15 NEK2 ISOC2 RCHY1 PIK3R5 CRYZ LGALS2 DHCR7 CST1 DECR2 GALM PCMT1 SLC5A9 SLC1A7 MRPL28 WWC2 ARCN1 HMGN1 TAFA4 TBC1D12 FLOT2 CDK16 LAPTM4B ENPP2 BAMBI RCBTB1 CHST13 TMEM135 TMEM63A GNPNAT1 RGS9 NODAL PORCN SIN3A RAP1A PLEKHJ1 EPCAM NEK4 APOB CTSF FGFR1 PDLIM7 FLYWCH2 BTN2A1 GAS6 PRORP MCF2L2 GPC3 SPTBN1 TMEM88 CHTOP DUSP6 OSBPL3 CGN FZD5 S100A16 PRKCD SNRPN DNMT3B SMC5 POLDIP2 CADM1 GSN COL18A1 ARF1 XYLT2 FKBP11 NQO1 XPNPEP1 CLDND1 TLE1 CTSV TRAPPC8 KIF23 BLOC1S6 UBAP2 KIFBP PPP1R15A APBB2 ARL4D TPM3 YTHDF1 SLC2A3 CKB TMCO1 TMEM41B TSEN54 NRAS DPEP1 ALDH1A1 SNAP23 LMBR1 BMP2 ASPH PLPP3 PDLIM1 TMEM14B CRABP2 APOC3 PABIR3 MDK P4HA1 GPD2 SLC3A2 FUNDC1 SLC25A44 VDAC1 OS9 TMED1 PYGB SLC2A8 COL4A5 FAM151A MESD RAB17 ARSL HADHA LRIG3 SCARB1 PCDH7 TMBIM6 KCNK5 IGFBP6 TSR2 CAMP HMGB1 TTC3 ZCCHC10 NUSAP1 SPATS2L SGPL1 CTSE ANP32A RSPO3 REEP6 SSBP3 ACTR8 FAM107B JUN IDH1 BANF1 EDARADD SLC35D1 FRG1 VEZT GTF2I TVP23C EGFL7 PRODH FMO5 GPATCH1 AFG2B NAPRT AOX1 CSPP1 SUCLA2 MYO9A ROBO1 TSPYL4 VANGL1 ILF2 PRR15 COLEC11 XTBD1 TSPAN3 GLMP CXCR4 SERTAD3 PCBD1 RAB3B SOCS2 MYL4 FST PRCC RFC4 CERS4 AIFM1 TRPC7 CYP2S1 PIGC UGDH RNF26 PDLIM5 KLF5 TRIM2 ANGPT1 FBXO2 HMGB3 BEX3 PAPSS1 ANLN SCOC PDZRN3 FOXP1 ENTPD6 NIPAL1 TOR1A CD46 HMGCR SERINC5 VPS4A CDC27 APLP2 CACHD1 NDFIP1 NCOR1 UBE2L3 HABP2 DLC1 GPX2 SLC7A8 SMARCA1 BSG VBP1 CEACAM1 CA4 DENND2B CTSB DMTN FGA GFM2 SLCO1A2 MCC RHOT2 RFK SOX17 SLC25A24 BAK1 PPIC AGPAT2 PTMS MAGEB2 MTG1 PLEKHA4 B4GALT4 MICU1 RAB8A H3-3B SELENOS EEF1G SUCLG1 SLBP ATP6AP2 ADAMTSL5 RBM17 ID2 LUZP1 CENPV IL6R SMAD5 ATP1B1 PTPN13 SNX24 RFC2 MARCKS HNRNPM SPAG5 PDPN SP8 UBXN4 CLTC SLCO2A1 KCNJ13 TCEAL9 NDUFA5 EPHA4 BIN1 FOXM1 GSTO1 DUSP23 HORMAD1 PVR SPTAN1 KLK13 SPATS2 RGN YIF1B AK2 IGBP1 TROAP CAPZA2 ACAT2 TOP2A CCDC141 DRAM2 FAM177A1 SALL4 FUOM BCAT2 HOOK3 RAD54L CNN3 ROR2 CA2 PODXL RTRAF TMEM37 DENND10 CHCHD3 ITLN2 DDC SEPHS2 MRPS26 FLNA ANXA3 GMFB SRSF4 HAS2 PLOD1 PSAP NSMAF TVP23C-CDRT4 DDHD1 GASK1B KPNA3 RAD21 ALDH2 NPIPB3 MSMO1 CAPN13 ERP29 PDHB H1-0 AMBN FCGRT COX11 CEP70 TRAK2 MRPL22 ABRA PPP5C ACKR3 PTCD1 ATRAID SEC31A SELENOT FGFR2 SLC35E4 PLA2G12B ANPEP GATA6 TMED9 CYP51A1 SIRAL2 TEX264 RTL8C SH3RF1 SLC7A5 FAM222B S100A14 PBX4 TUBB4A ACOT11 PHACTR2 GSTP1 KAT14 GLYCTK HEXB NECTIN2 NRBP1 DNAJB1 SPINT2 G2E3 MAGED2 PHLDB3 GGT1 TRIM32 HHEX BMP6 CDK1 DPYS MYL6 FBXO6 FUCA2 FCER1G EPB41L5 LHFPL2 TNNT1 SOAT1 F3 ARRDC3 GCNT3 EGLN3 SMC3 COPA RAMAC DCUN1D4 TMEM123 ARHGEF39 NID2 NCOA4 CDC42EP4 CD177 KRAS TRMU LHX1 MRPL37 DEGS1 HNF4A BCL2L1 ZNF280A PRADC1 ALDH3A2 PSME4 CALD1 VPS25 MYL3 AFP FOXH1 MATR3 SLC25A18 UBE2C SRRM2 COA1 ENO3 TMEM219 TJP1 IFI16 JCAD SLC7A7 GLRX TYRO3 MPZL2 CERS2 VEPH1 CLPTM1 ALCAM S100Z PKP2 PITX2 P3H1 COL4A1 TMEM165 HECTD3 SMIM12 CMBL SPDL1 F10 DOK4 CENPL SPARC ACSL1 DMKN DBI SLC5A5 TSKU ZNF22 NHERF1 HMGB2 APOA2 RHOBTB3 SCPEP1 AQP3 PDZK1 SNX7 ARF4 DENR KIF20A TMEM41A SMC4 SERPINE2 CDCA4 SVBP MMD THOC5 CBX5 MSI1 RND1 GLRX5 IHH GPRC5B FRZB RBFOX2 DAD1 NPC2 GSTA2 QNG1 R3HCC1 GNPAT SGO1 ZNF747 FRMD6 SLC7A3 TAGLN2 P2RY6 DBN1 EIF1B CFLAR NUCB1 HLTF FADD DNAJC22 FERMT2 CALM2 ZDHHC9 ACTG1 RNASE1 AMOT CPPED1 LPCAT3 FGF17 LARP7 LEFTY1 NEO1 UTRN COL9A2 TCN2 MPC2 UGCG PNPT1 MGST2 OTX2 SHISA5 CYP27A1 FANCA SLC35A3 ZIC3 PPP1R16A STAU2 HADHB TMEM92 CRB3 CPE CMTM6 ACP2 ATP11C POLD4 ATP5F1A TYMS BUD13 TNNI3 RAB3IP ATP5MC3 CCDC167 ZFP36L2 DEPTOR BARD1 APEH PLTP TADA3 ANXA2 HAVCR1 CXADR MTFR1L ACOX2 SEMA6A LYPD6B SYCP3 ANAPC11 GJB1 TUBG1 CMTM7 CDC42 ARL6IP1 DENND2C DHRS3 DHCR24 TPP1 GNG2 VPS29 FAM50A LAMTOR5 MX1 HS2ST1 IDI1 GPS2 HIF1A CAMK2D ABCA1 FBXO34 BPNT2 GYG2 SKA1 TMX2 CCNG1 SUSD3 RESF1 PLEKHF2 F2RL1 CHI3L2 SLC37A4 NUDT9 CALB1 GRTP1 ATP5IF1 CUBN SBSPON FOLR1 APOA1 EPSTI1 FIBP S100A10 KEL QPCT SERPINH1 LGR5 TMEM109 NSMCE4A PIGT PNMA1 SEC23A OSR2 CNIH4 FLRT3 TRIML2 SHKBP1 MYH10 ARHGAP29 FBXO44 NTS PDGFRA NPEPPS APOC1 LAMC1 EGR1 LLGL2 NPNT TXN WNT11 PROM1 LIFR CER1 GNA13 TMEM150C ELMOD2 PRXL2A PGRMC1 COQ2 GALNT7 ATP2B1 SYPL1 AK4 GATM ATP1A1 DERA FUS AGL PRDX3 PROS1 ATXN10 BCL2L12 HMGCS1 P3H2 KIT S1PR3 CYREN TOMM20 MYBL2 EOMES DNAJC15 GDI1 MPC1 YAF2 C1orf210 FZD7 EGLN2 TRAPPC1 NAXE MTTP ZC3HAV1 NDUFV1 TARS2 MRPL2 INMT OPTN PGM1 FGFR4 LGALS1 LRRC42 HPX TMEM9B CLTRN CD63 TMC7 ORC6 TLN2 DCPH1 COL4A2 COMMD4 KLF6 CPN1 PNISR SLC25A5 CAPN1 GATA5 ASRGL1 ANKMY2 S100A6 PPP1R14A TXNIP LBH OTUD6A TPST2 PELI1 NFKBIA ABCB6 WDR77 CCNI AP1S2 HEBP1 ACADM GNPDA1 APOE COL26A1 ROR1 CLDN6 CBR4 ABCC4 MYCT1 PDHA1 CLDN1 PDS5A ITGB5 MFGE8 PCYOX1 FTSJ1 COBL PET117 SYNGR2 TRIM16 STX3 GTF2A2 DTNB C19orf33 NAALAD2 PARP16 EPB41L2 LTA4H HACD1 EBP APELA DDB2 NID1 RBBP4 BAG4 SC5D CCN2 PPFIBP2 LMBRD1 EIF6 TUBA1C SCD GJA1 ST6GAL1 DCTPP1 UACA DGKB BEX1 PKDCC LRRC40 TPRG1L NDRG2 HJURP MACROH2A2 VIL1 CHD1L SLC2A14 LBR PDCL RTKN ADAR GDA HPDL CYC1 DUSP4 APOA4 CKAP2L MAP4 EGFLAM BICD1 TRIM6 FGG TSPAN13 RGS8 PARD6B SERPINB1 SHARPIN NCSTN CDX2 DUSP1 MDH1 CALM3 UBA3 CDH11 AKAP12 FN1 SRP9 GTPBP8 SERINC3 PLPP1 LPP TMEM9 SLC25A11 DYNLT3 NDST1 CENPA RHOC FARP1 HAAO RCOR3 CD24 STRADB MAEL SLK MYO1B UBASH3B ENO2 SLC28A2 TNFRSF1A PAN3 FGB CCS PRCP YARS1 SELENOP FSCN1 TIA1 UROD TPX2 RASD1 VCAN ITM2C ABHD4 KCNV2 PKM CDC25C BRD3 ACADS LIN28A RHPN2 BTG2 LAMA1 RHOF ADD3 PROCR PXDN DENND1C GLUL CNIH3 B3GNT2 SH3RF2 TMX4 VRK2 ZNF764 SCP2 ALS2 SERINC1 DPP4 COA3 PLK1 MACROH2A1 PRAMEF19 PYM1 BRDT COPB2 FBXO17 CEACAM6 TTR ACY1 PTPN5 TMPO HMGN3 PTGR1 AP1AR HPS1 GAMT BMP4 KLB RIDA PCGF5 LPAR2 SLC48A1 PIK3R6 CELA3B TMBIM1 CDH2 TECR S100A13 TBCA ACSL3 APBB1 TUBG2 TMEM98 HDHD3 SLC4A8 LEFTY2 PUM1 KLHDC8B
